Paper: PMC8458386
Source: Rummagene, which extracts columns of genes from supplementary tables. Genes are given as human symbols even where the study used another organism, and not in the table's order.

Column: 41389_2021_Article_354.nxml--Gene
Caption: In addition, we assayed β-catenin/TCF-mediated transcription using flow-cytometry analysis. NT1, DHX**2**  Mass spectrometry analysis of protein expression in the DHX29 KO cell line compared to controlDHX33ARF6MAPK8SLC7A5UBQLN4DSG2INTS6
Genes (8): NAA25, EDF1, SYCE2, DHX29, USP7, MGA, L3MBTL2, SETDB1

Column: 41389_2021_Article_354.nxml--Protein_symbol
Genes (7): DSG2, MAPK8, INTS6, UBQLN4, SLC7A5, DHX33, ARF6
